Paper: PMC6441404
Source: Rummagene, which extracts columns of genes from supplementary tables. Genes are given as human symbols even where the study used another organism, and not in the table's order.

Column: 12015_2018_Article_9867.nxml--Gene
Caption: primer sequences were designed by primer premier 6.0 software (http://www.premierbiosoft.com/products/products.html) as listed in Table **1**  PCR primer listAMHDDX4VEGFACOL6A5COL9A2GAPDH
Genes (6): VEGFA, GAPDH, DDX4, AMH, COL6A5, COL9A2
